Gene lists read by software from the paper's tables and supplementary files (Rummagene). Names were converted to human gene symbols, whatever the organism studied; row order is not kept.

Genes (671): ABAT, ABCC5, ABHD13, ABL1, ACAA2, ACKR3, ACOT2, ACOX1, ADA2, ADAMTS1, ADAMTS6, ADARB1, ADCY10, ADCY7, ADGRD2, ADGRF1, ADGRG6, ADGRV1, ADIPOQ, ADTRP, AGA, AHNAK, ALOX5, AMER2, ANKRD10, ANKRD33B, ANKRD45, ANO6, ANO7, AP5S1, APCDD1, APLN, APOBEC3B, APOBEC3C, APOE, APPL1, AQP10, ARHGAP1, ARHGAP11A, ARHGDIB, ARHGEF15, ARHGEF28, ARHGEF39, ARL11, ARL6IP1, ARL6IP5, ARMCX1, ARMCX2, ASB2, ASF1B, ASPM, ATP10D, ATP6V0D2, ATP9A, AURKA, AURKB, B3GNT9, B4GALT6, BAAT, BAMBI, BCL2L12, BEX3, BFSP1, BIK, BIRC3, BIRC5, BLOC1S1, BNIP3, BORA, BRSK2, BUB1, BUB1B, C12orf42, C1orf54, C2CD4B, C2CD4C, C3, C4orf36, CA9, CALD1, CAND1, CAPNS2, CASK, CCDC126, CCDC80, CCDC88A, CCL17, CCL2, CCNA2, CCNB1, CCNB2, CCNE1, CCNF, CCNL2, CCPG1, CD40, CD70, CD86, CD99L2, CDC20, CDC25B, CDC25C, CDCA2, CDCA3, CDCA5, CDCA8, CDH13, CDK9, CDKN3, CDT1, CENPA, CENPE, CENPF, CENPI, CENPN, CENPW, CEP126, CEP55, CH25H, CHTF18, CIITA, CIMAP1C, CIT, CKAP2L, CKAP5, CKB, CKS1B, CLEC2B, CLIC3, CLN5, CNGB1, CNOT1, CNTROB, COL18A1, COL1A1, COPA, CPAMD8, CPAP, CPEB4, CPSF7, CRLF1, CRYAB, CSAG2, CSNK1D, CST6, CTCFL, CTSB, CTSC, CTSL, CTSV, CWH43, CYB5D2, CYP24A1, CYP4F2, CYSLTR2, CYSTM1, DACT1, DARS1, DCAF7, DDIAS, DDX11, DDX39A, DEFB103A, DEPDC1, DEPP1, DERA, DERL1, DGKE, DHRS2, DIAPH3, DISP2, DKK3, DKKL1, DLGAP2, DLGAP4, DLGAP5, DOCK4, DSP, DSTYK, DTYMK, DUSP10, DVL2, DYSF, EDN1, EEF1B2, EHBP1L1, EID2, ELF3, ELMOD2, ELOVL5, EMCN, EME1, EMP1, ENC1, ENOX1, EPB41L1, ERGIC1, ERICH5, ERN1, ERRFI1, ESPL1, ETFDH, ETV5, ETV7, FABP5, FAM114A1, FAM120A, FAM25A, FANCD2, FANCF, FANCI, FARP1, FBLN1, FBXO2, FCRLA, FGD3, FIRRM, FITM2, FLRT2, FLRT3, FN1, FOLH1, FOLR2, FOLR3, FOSL1, FOXM1, FOXN3, FOXO3, FOXQ1, FRMD4A, FUNDC1, FYB1, FZD10, GADD45A, GAL3ST1, GALC, GALNT12, GAPT, GAS2L3, GBP4, GCNT1, GDF15, GEMIN4, GGACT, GIMAP1, GINS1, GIPR, GK, GLIS1, GLRX, GLS, GNG11, GNGT1, GNRHR, GOLGA8A, GPC6, GPRASP2, GRAMD1C, GSTA4, GSTM3, GTSE1, GYG1, H1-2, H2AC6, H2BC12, H2BC13, H2BC14, H2BC15, H2BC17, H2BC21, H2BC26, H2BC3, H2BC5, H2BC9, H3C2, HASPIN, HCAR3, HDDC2, HDGF, HERC5, HES5, HGSNAT, HHAT, HIGD2A, HJURP, HMGB2, HMOX1, HOXB6, HS3ST1, HS6ST1, HSPA13, HSPB3, HTRA1, HYCC1, IDH3A, IFIT2, IFIT3, IFT122, IGFBP3, IL18, IL1R2, IL4, IMMP2L, ING1, IQSEC2, IRF8, ITGA5, ITGAX, ITGB3BP, ITM2C, IVNS1ABP, JADE1, JAG1, JSRP1, KANK1, KAT2A, KAZALD1, KCNG1, KDELR3, KHDRBS1, KIAA0232, KIAA0513, KIF11, KIF14, KIF15, KIF18A, KIF18B, KIF20A, KIF22, KIF23, KIF2C, KIF4A, KIFC1, KITLG, KLF5, KLF6, KLF9, KLHL18, KLHL7, KLK2, KMO, KNL1, KNTC1, KPNA2, KRT1, KRT16, KRT33A, KRT6A, KRT6B, KRT75, KRT79, LAMP2, LAMP3, LARGE1, LARP1, LBX1, LCN2, LENG8, LEPR, LGALSL, LMAN1, LMCD1, LMNA, LMNB1, LMNTD2, LPP, LRP12, LRRC8A, LY6K, LYRM9, MAD2L1, MAF, MAGED1, MAGED2, MAGEH1, MAOB, MARF1, MBD5, MBOAT2, MCM6, MCRIP2, MDM2, MEX3B, MFAP5, MKI67, MLLT1, MLYCD, MMP10, MMP13, MMP2, MMP9, MND1, MOB3B, MORN5, MPV17L2, MTERF4, MYBL1, MYF5, MYL7, MZT1, N4BP3, NAP1L2, NCAPD2, NCAPG, NCAPG2, NCAPH, NCAPH2, NDC80, NDRG4, NEDD4L, NEK2, NEXN, NFATC1, NFE2L1, NID2, NISCH, NMU, NNMT, NOCT, NOP53, NPTX1, NR1D1, NR1D2, NREP, NRP1, NSD2, NT5E, NUF2, NUP58, NUSAP1, NXPH4, OAS3, OASL, ODC1, OIP5, OLA1, OLIG2, OPRK1, PABPC1L, PALM2AKAP2, PAM, PAPLN, PARD3, PARD6G, PARPBP, PARVA, PBK, PCSK5, PDPN, PDZK1, PEPD, PER1, PGGT1B, PHF19, PHLDA1, PIF1, PIGT, PIGZ, PIK3AP1, PIK3R3, PIMREG, PJA1, PKP2, PLA2G3, PLA2G4A, PLA2G4C, PLA2G7, PLD1, PLEKHM3, PLK1, PLK2, PLSCR4, PMEPA1, PML, POC1A, POLQ, POPDC3, PPFIA4, PPIC, PPP2R3B, PRC1, PRELID2, PRKCA, PRKCSH, PRR15, PRR5L, PRSS22, PRSS23, PSG11, PSG2, PSG3, PSG6, PSG8, PSG9, PSMD1, PSRC1, PTGS1, PTHLH, PTTG2, QTMAN, RAC2, RASA4, RASD1, RECQL4, REEP1, RETREG1, RFLNB, RFTN1, RHO, RHOQ, RIBC2, RIIAD1, RIN2, RNF26, RPS14, RPS2, RUMY4, S1PR4, SACK1D, SAPCD1, SAPCD2, SARDH, SASH1, SASH3, SAV1, SCAMP5, SCD, SCG5, SCGB2A2, SCLT1, SCML1, SCNN1A, SEC13, SEC24D, SEMA3A, SEMA3C, SEMA6A, SERPINB3, SERPINB5, SERPINE1, SERPINE2, SETBP1, SFR1, SFRP1, SGK1, SGO1, SGO2, SHCBP1, SKA3, SLC13A3, SLC16A2, SLC20A1, SLC22A15, SLC24A1, SLC30A4, SLC35F3, SLC39A11, SLC43A2, SLC47A2, SLC66A3, SLC6A19, SLC6A4, SLC7A7, SLC7A8, SLCO3A1, SLFN12, SLITRK6, SMAD3, SNX29, SOST, SOX1, SOX4, SOX7, SP5, SPAG5, SPARC, SPOCK1, SPON2, SRPRA, SRPX, SSC4D, ST6GAL1, STBD1, STON1, STON1-GTF2A1L, STON2, SULF2, SULT1A4, SYNE4, SZT2, TACC3, TAGLN, TBC1D32, TCEAL5, TCF15, TCP11L1, TECPR2, TFPI2, TGFB2, TGM2, THBS1, TICRR, TIGAR, TINCR, TLR1, TM2D3, TMCC1, TMEM117, TMEM123, TMEM150A, TMEM171, TMEM242, TMEM263, TMEM71, TMEM97, TMPRSS2, TMX4, TNFAIP2, TNFAIP3, TNFSF15, TOP2A, TOX2, TP53I3, TPM1, TPX2, TRIM37, TRIM49, TRIQK, TROAP, TSPYL4, TTC39C, TTC7B, TTK, TUBA1A, TUBA1C, UBE2C, UBE2S, UBE2T, UBL3, UBQLN2, UNG, UPK2, USB1, USP13, VASN, VEGFA, VIM, WDR7, WEE1, WFS1, WIPI1, WNT5B, XYLT1, YBX1, YBX2, ZBTB38, ZDHHC14, ZFP36L1, ZGRF1, ZNF165, ZNF185, ZNF292, ZNF318, ZNF365, ZNF395, ZNF511, ZNF518B, ZNF695, ZNF750, ZNG1E, ZWILCH
Column: pone.0051806.s006.xls-Sheet1-Unnamed_7
Caption: induced genes, 853 genes (64%) matched with TGF-β regulated genes (Figure 1A & Ci, **Table S1**)  List of commonly regulated genes by Areca nut water extract (5H) and TGF-β (p≤0.05; Fold Change 1.5).(XLS)  Click here for additional data file

Genes (8): BMP7, COL1A1, COL2A1, PMEPA1, RPL35A, TGFBI, TGM2, THBS1
Column: pone.0051806.pdf-0-Genes

Genes (21): ACAA2, AKR1C1, AKR1C3, ANO7, BAAT, DLGAP2, DOCK4, FCRLA, GK, HMOX1, HSPB3, KRT16, MAF, MFAP5, SCN2B, SERPINB3, SERPINB4, SERPINE2, SRPX, TRIM49, VIM
Column: pone.0051806.pdf-2-Up_Regulated

Genes (24): APOBEC3B, ASPM, BIRC3, BIRC5, BUB1B, CA9, CCL2, CDKN3, CENPA, CENPE, CLEC2B, ELF3, IFI44L, IFIT3, KIF23, LCN2, NMU, NUF2, PIF1, RUMY4, SPAG5, TPX2, TROAP, UBE2C
Column: pone.0051806.pdf-2-Down_Regulated

Genes (23): ACAA2, ALOX5, BAMBI, CST6, DACT1, FCRLA, HSPB3, KRT16, MAF, MFAP5, MMP13, PDPN, PDZK1, PRSS23, SERPINE1, SERPINE2, SLITRK6, SPOCK1, TGM2, TPM1, VASN, VIM, WNT5B
Column: pone.0051806.pdf-3-Up_Regulated

Genes (29): ASPM, BIRC5, BUB1, BUB1B, CCNA2, CDCA5, CDT1, CENPA, CEP55, CIT, DEPDC1, HMGB2, KIF18B, KIF23, KIF2C, LMNB1, MND1, NCAPG, NDC80, NUF2, PBK, PIMREG, RUMY4, SACK1D, SKA3, SPAG5, TOP2A, TTK, UBE2C
Column: pone.0051806.pdf-3-Down_Regulated

Paper: PMC3526649
